Paper: PMC5072717
Gene lists read by software from the paper's tables and supplementary files (Rummagene). Names were converted to human gene symbols, whatever the organism studied; row order is not kept.

Column: pone.0164972.s004.xlsx-medications_most_frequent_incid-Unnamed_1; pone.0164972.s005.xlsx-medications_most_frequent_incid-Unnamed_1; pone.0164972.s006.xlsx-medications_most_frequent_incid-Unnamed_1
Caption: subset of the considered PGx drugs. All of these assignments can be found in **S4**  Drug-phenotype co-occurrence (CCAE).(XLSX)  Click here for additional data file
Genes (8): CYP3A5 TPMT UGT1A1 DPYD CYP2D6 CYP2C19 SLCO1B1 CYP2C9

Column: pone.0164972.s003.xlsx-gene_drug_associations-Gene
Caption: that a patient is prescribed a PGx drug in the observed time frame (see **S3 Table**)  Detailed claims data statistics.(XLSX)  Click here for additional data file
Genes (8): DPYD UGT1A1 CYP2D6 CYP2C19 TPMT VKORC1 CYP2C9 CYP3A5
